Source: Rummagene, which extracts columns of genes from supplementary tables. Genes are given as human symbols even where the study used another organism, and not in the table's order.

Genes (9): MIEN1 IFIT1 CDK5RAP1 POLR3G CKLF CD82 C5 TBL1XR1 POLR3E
Column: ja5c00739_si_001.pdf-22-C56

Paper: PMC11926882
